Source: Rummagene, which extracts columns of genes from supplementary tables. Genes are given as human symbols even where the study used another organism, and not in the table's order.

Genes (39): BPI, NFE2, STEAP4, MEGF9, RFLNB, DGAT2, CXCL1, CYP1B1, S100P, LMTK1, MMP25, MCEMP1, PROK2, RBP7, PADI4, VCAN, EMB, FAM13A, WLS, DYSF, S100A8, QPCT, CLEC4D, PLBD1, F5, TSPAN2, GCA, CCPG1, GLT1D1, SYNE1, PCNX1, LIN7A, ALOX5AP, S100A12, CDA, METTL9, MTARC1, FOLR3, RNF24
Column: v1.xml-Extended_Data_Table_2-Genes_in_M-MDSC_score

Genes (9): TRAF6, TLR9, TLR8, MYD88, IRAK4, IRF5, IRAK1, IRF7, TLR7
Column: v1.xml-Extended_Data_Table_2-Genes_upstream_of_IFN-α

Genes (10): RIGI, IRF7, TBK1, IKBKE, TLR3, TICAM1, IFIH1, NAP1L1, MAVS, IRF3
Column: v1.xml-Extended_Data_Table_2-Genes_upstream_of_IFN-β

Paper: PMC12818073
